Gene lists read by software from the paper's tables and supplementary files (Rummagene). Names were converted to human gene symbols, whatever the organism studied; row order is not kept.

Genes (81): ACTL6A, ADAR, ANAPC1, ATR, AURKA, AURKB, BRAF, BRD4, BUB3, CCND1, CDC37, CDK4, CDK7, CDK9, CENPA, CHD4, CLTC, COPA, CREBBP, CRKL, CSK, CSNK1A1, CTCF, CTNNB1, DDX27, DOT1L, EEF2, FOSL1, FTSJ3, GPX4, HDAC3, HUWE1, INTS4, KAT8, LONP1, MCL1, MDM2, MED12, MEN1, MRE11, MTHFD1, MTOR, PIK3CA, PLK1, POLR2A, PPP6C, PRMT1, PRMT5, PRPF19, PRPF6, RAC1, RAD50, RIOK1, RPL22L1, RPTOR, SAE1, SCAP, SF3B1, SFPQ, SHOC2, SMARCA2, SMARCB1, SMC2, SRSF2, SSRP1, SUPT16H, TERF2, TOP2A, TPX2, TTK, UBA2, VARS1, VPS28, VRK1, WDR1, WDR43, WDR73, WDR77, WEE1, WRN, YAP1
Column: 41467_2019_12489_MOESM4_ESM.xlsx-Sheet1-Annotations_of_175_CKHS_regions_in_83_proteins_called_by_ProTiler
Caption: Among 108 essential proteins in the Munoz data, ProTileridentified 175 CKHS regions in 8**3**  Dataset 3

Genes (155): ACTL6A, ADAR, ANAPC1, ARID1A, ARID1B, ATR, AURKA, AURKB, BCL2L1, BRAF, BRD4, BRD9, BUB3, CCND1, CCNE1, CDC37, CDK2, CDK4, CDK7, CDK9, CENPA, CHD2, CHD4, CKS1B, CLTC, COPA, CREBBP, CRKL, CSK, CSNK1A1, CTCF, CTNNB1, DCAF1, DDX27, DOT1L, EED, EEF2, EGFR, EIF4A3, EP300, EZH2, FERMT2, FKBP3, FOSL1, FOXA1, FTSJ3, FUBP1, GPX4, HDAC3, HNF1B, HUWE1, IDH2, IGF1R, INTS4, JUN, KAT6A, KAT8, KDM1A, KEAP1, KIF11, KRAS, LONP1, MAD2L1, MAFF, MAFG, MAFK, MAPK1, MCL1, MDM2, MDM4, MED12, MEN1, MRE11, MTHFD1, MTHFD2, MTOR, MYB, NAMPT, NFE2L2, OR10A5, OR11A1, OR1A1, OR1L4, OR2M3, OR4S1, OR4X2, OR6K6, OR6M1, PARG, PAX8, PCNA, PHB1, PHF5A, PHIP, PIK3CA, PIK3CB, PLK1, POLR2A, PPP6C, PRKDC, PRKRA, PRMT1, PRMT5, PRPF19, PRPF6, PSMA3, PTPN11, RAC1, RACK1, RAD50, RAF1, RAPGEF1, RBBP4, RIOK1, RPL22L1, RPTOR, RUVBL1, RUVBL2, SAE1, SATB2, SCAP, SDHA, SF3B1, SFPQ, SHOC2, SKP2, SMARCA2, SMARCA4, SMARCB1, SMC2, SRSF2, SSRP1, SUPT16H, TAF5L, TBL1XR1, TCF7L2, TERF2, TOP2A, TP53, TPX2, TSC1, TTK, UBA2, VARS1, VPS28, VRK1, VRK2, WDR1, WDR43, WDR73, WDR77, WEE1, WRN, WWTR1, YAP1
Column: 41467_2019_12489_MOESM3_ESM.xlsx-Sheet1-Averaged_Z-scores_of_159_genes_in_three_different_cell_lines_in_the_Munoz_dataset_essentiality_is_assessed_with_threshold_of_-0_4
Caption: The Munoz dataset includes tiling-sgRNA screens on three cell lines (RKO, NCI-H1**2**)  Dataset 2

Genes (52): ADAR, ATR, BRAF, BRD4, BUB3, CCND1, CDC37, CHD4, CLTC, COPA, CREBBP, CRKL, CSK, CTCF, CTNNB1, DDX27, EEF2, FERMT2, FTSJ3, HUWE1, KAT8, LONP1, MDM2, MED12, MEN1, MRE11, MTHFD1, MTOR, PIK3CA, PLK1, POLR2A, PRMT5, PRPF19, PRPF6, RAD50, RPTOR, SCAP, SFPQ, SMARCA2, SMARCB1, SMC2, SSRP1, SUPT16H, TERF2, TOP2A, TPX2, UBA2, VARS1, WDR1, WDR43, WRN, YAP1
Column: 41467_2019_12489_MOESM5_ESM.xlsx-Sheet1-Annotations_of_Pfam_domains_and_their_CKHS_states_for_51_multi-domain_proteins_in_the_Munoz_dataset
Caption: these 51 proteins, 62.1% of the domains were marked with CKHS regions (Supplementary Data **4**)  Dataset 4

Paper: PMC6778102
